Paper: PMC12829268 (part 2 of 2)
Source: Rummagene, which extracts columns of genes from supplementary tables. Genes are given as human symbols even where the study used another organism, and not in the table's order.

Column: 12915_2025_2495_MOESM1_ESM.xlsx-Table_S15-Table_S15_948_differentially_expressed_genes_DEGs_in_myocytes_between_pygmy_sperm_whale_and_cattle
Genes (892): AAK1, ABCC5, ABCC9, ABHD2, ABHD5, ABL1, ABLIM1, ABRA, ABTB2, ACAA2, ACACB, ACADL, ACADM, ACADVL, ACO2, ACSL1, ACSS3, ACTC1, ACTG1, ACTN2, ACTN3, ACTR3, ACYP2, ADAMTS20, ADCY2, ADGRA3, ADIPOR2, ADK, AFF1, AFG3L2, AGBL1, AHNAK, AK1, AKAP6, AKIRIN2, ALDH6A1, ALDOA, ALPK2, ALPK3, AMD1, AMY2B, ANK1, ANK3, ANKRD1, ANKRD12, ANKRD17, ANKRD2, ANKRD33B, ANKRD9, ANO5, ANXA11, AP1S2, APOBEC2, ARB2A, ARHGAP17, ARHGAP24, ARHGAP29, ARID1B, ARID2, ARID5B, ARIH1, ARIH2, ARL6IP5, ARPP21, ART1, ART5, ASB18, ASNSD1, ASPH, ATF3, ATG7, ATL2, ATOSA, ATP1B1, ATP2A1, ATP2A2, ATP5F1A, ATP5F1B, ATP5F1D, ATP5MC1, ATP5MC2, ATP5MJ, ATP5MK, ATP5PD, ATP5PO, ATRN, ATXN1, AUH, AZIN1, BABAM2, BAG2, BCAS2, BCL2, BDNF, BEST3, BICC1, BIRC6, BLOC1S1, BLVRB, BNIP3L, BPGM, BRD10, BTBD9, BTF3, BZW2, C21orf91, CA3, CACNA1S, CACNA2D1, CACNA2D3, CADM1, CALM1, CALM2, CAMK2A, CAMK2B, CAPN2, CAPN3, CASQ1, CASTOR2, CAT, CBLB, CCDC124, CCDC30, CCDC6, CCDC80, CCN1, CCNG1, CCNI, CCT3, CCT5, CCT6A, CCT7, CD36, CD63, CD74, CD81, CD99, CDC14A, CDC37L1, CDC42, CDC42EP3, CDH16, CDIP1, CDK14, CDKN1A, CDV3, CEBPB, CEBPG, CERS6, CHCHD10, CHCHD2, CHD9, CHMP3, CIRBP, CITED2, CLASP2, CLIC5, CLK1, CLPX, CLTC, CLU, CNBP, COL1A1, COL1A2, COL3A1, COL5A2, COL8A1, COMMD10, COP1, COQ7, COQ8A, COX4I1, COX5A, COX5B, COX6A2, COX6C, COX7A2, COX7B, CPEB3, CPEB4, CPED1, CRADD, CRAT, CREG1, CRKL, CROT, CRPPA, CSRNP1, CSRP3, CST3, CTNNA3, CTSC, CUEDC1, CYSTM1, DBN1, DCN, DCUN1D2, DDC, DDX1, DDX39B, DDX3X, DHRS7, DIAPH1, DIAPH2, DLC1, DLD, DLG1, DLG2, DMPK, DNAAF9, DNAJA1, DNAJA4, DNAJB4, DNAJB5, DNAJC8, DOCK1, DPYD, DST, DTNA, DUSP4, DVL1, DYNC1H1, DYNLL2, DYRK2, DYSF, EAPP, EBF1, ECHS1, ECI2, ECPAS, EEA1, EEF1A1, EEF1B2, EEF1D, EEF2, EEPD1, EGLN1, EIF1AX, EIF2S2, EIF3C, EIF3E, EIF3F, EIF3J, EIF4E, EIF4EBP2, EIF4G3, EIF4H, EIF5A, EIF5B, ELF2, ELL2, ELOB, EMC10, ENAH, ENSA, ENTREP1, EPRS1, EPS8, ERBB4, EREG, ERH, ESR1, ETF1, ETFB, ETFDH, ETS2, EVI5, EXOC4, EXOC6B, EXT1, EYA1, FABP3, FAU, FBN1, FBXL17, FBXL20, FBXO11, FBXO30, FBXO34, FBXO40, FBXW11, FCGRT, FEM1A, FERMT2, FGGY, FHIP2A, FHL1, FHOD1, FHOD3, FILIP1, FILIP1L, FKBP4, FMNL2, FN1, FOXN3, FRY, FTH1, FTO, FXR1, G3BP1, GABARAPL1, GADD45A, GADD45GIP1, GADL1, GALK1, GATD3, GBF1, GHITM, GHR, GIGYF2, GKAP1, GLG1, GLUD1, GOT2, GPAM, GPATCH8, GPCPD1, GPD1, GSK3B, GSN, GSTK1, GTF2B, GYG1, HADHA, HADHB, HAPSTR1, HBEGF, HDAC9, HECTD2, HIBADH, HIPK2, HIPK3, HK2, HMBOX1, HMGA1, HMGB1, HMGN3, HMOX1, HMOX2, HNRNPD, HNRNPDL, HNRNPU, HNRNPUL1, HOMER1, HRC, HSDL2, HSF2, HSP90AA1, HSP90AB1, HSPA4, HSPA5, HSPA9, HSPB8, HSPD1, HSPE1, HSPH1, IDH1, IER5, IFRD1, IGFBP6, IGFN1, IK, IKZF2, IL33R, IL6ST, IMMP2L, IMPDH2, INSR, IP6K3, IPMK, IPO5, ISCA1, ISCU, ITFG1, ITGA5, ITGB1, ITGB6, IVNS1ABP, JAK1, JARID2, KANSL1, KARS1, KAT2B, KCNMA1, KCNN3, KDM4C, KGD4, KHDRBS3, KIAA1217, KIDINS220, KIF1B, KIF1C, KIF5B, KLF6, KLHL21, KLHL24, KLHL30, KLHL34, KLHL40, KLHL41, KLHL7, KMT2C, KPNA3, KTN1, LAPTM4B, LARGE1, LARS1, LDB3, LGALSL, LIMS1, LMCD1, LMOD2, LPP, LRP12, LRPPRC, LRRTM3, LSP1, LUC7L, LUC7L3, MACROD1, MAFF, MAGI1, MAML2, MAP2K3, MAP2K6, MAP4, MAPK6, MAPKAPK2, MAPRE3, MARCHF6, MARK3, MBNL2, MBOAT2, MBTD1, MCL1, MCOLN1, MDH1, MED28, MGST3, MICOS10, MICU1, MID1IP1, MIDN, MIGA1, MLLT10, MNAT1, MOB1A, MORF4L1, MPC2, MPDZ, MRPL12, MRPL14, MRPL15, MRPS18B, MRPS25, MRPS30, MSRA, MSRB1, MTPN, MTSS1, MUSK, MXD1, MYBPC2, MYCBP2, MYH1, MYH2, MYH7, MYH7B, MYL1, MYL11, MYL12A, MYL3, MYL6, MYL6B, MYO18B, MYOM1, MYOM3, MYOZ1, MYOZ2, N4BP2L1, NAA25, NAA50, NAALADL2, NACA, NCALD, NCOA2, NCOA4, NCOA6, NCOR1, NDUFA1, NDUFA11, NDUFA12, NDUFA13, NDUFA5, NDUFA6, NDUFAF3, NDUFB1, NDUFB10, NDUFB2, NDUFB7, NDUFV3, NEB, NEO1, NEURL1, NEURL2, NEXN, NFATC2, NFATC3, NFIA, NFIB, NFIL3, NIFK, NME2, NMRK2, NOL3, NOPCHAP1, NOVA1, NPAS2, NPM1, NPNT, NPTN, NR3C2, NRAP, NRP1, NSA2, NT5C2, NT5C3B, NT5DC3, NUCKS1, NUDT4, NUDT9, NUP58, OAZ1, OBSCN, OPHN1, OPTN, OSBPL1A, OSER1, OTUD6B, OXR1, PA2G4, PABPC4, PABPN1, PALLD, PALMD, PAM16, PAPOLA, PARM1, PCBP1, PCCA, PCDH7, PCGF5, PCMT1, PCMTD1, PDAP1, PDE4D, PDE4DIP, PDE7B, PDE8B, PDHA1, PDIA6, PDK1, PDK2, PDK3, PDK4, PDLIM7, PDSS2, PEBP4, PFKFB1, PHF20, PHF21A, PHKB, PHPT1, PIK3CA, PIK3CB, PJA2, PKIA, PKM, PLA2G12A, PLAAT3, PLCD4, PLCL1, PLEC, PLIN2, PLXDC2, PNISR, PNP, PNRC1, POPDC3, PPFIBP1, PPIA, PPM1L, PPP1R14C, PPP1R15B, PPP2R3B, PPP3CA, PPP3CC, PRDX1, PRDX2, PRDX3, PREPL, PRKAB2, PRKCA, PRKD1, PRKN, PRRX1, PRXL2A, PSAP, PSD3, PSMA7, PSMB2, PSMC4, PSMD11, PSMD14, PSMD2, PSMD4, PTDSS1, PTGES3, PTP4A1, PTP4A2, PTPN1, PTPRM, PUM1, PYURF, QTMAN, RAB12, RAB2A, RAB3GAP1, RABGEF1, RACK1, RAD23A, RAD23B, RAD51B, RAMAC, RAMP1, RAPGEF2, RAPGEF4, RASSF8, RB1CC1, RBFOX1, RBFOX2, RBM20, RBM24, RBM38, RBM5, RBMS1, RBMS3, RBMX, RBX1, RCAN1, RCSD1, REEP5, RELL1, REV3L, RFX7, RGCC, RHEB, RHOB, RHOBTB3, RMDN1, RNF10, RNF150, RNPC3, ROCK2, RORA, RPL10A, RPL12, RPL13, RPL17, RPL23, RPL23A, RPL28, RPL3, RPL30, RPL31, RPL36, RPL6, RPL7, RPL8, RPLP2, RPS13, RPS16, RPS18, RPS20, RPS23, RPS25, RPS3, RPS5, RPS6, RPS9, RRAD, RRAS2, RSRC2, RTP3, RTRAF, RXRA, RYR1, S100A1, S100A11, S100A2, S100A4, SACS, SAT1, SBF2, SCAF8, SCAMP1, SDC4, SDHA, SDR16C5, SELENOW, SEMA3C, SEPTIN7, SERBP1, SERINC1, SERTAD1, SET, SETD2, SETD7, SGCD, SGMS1, SH3BP5, SLC12A2, SLC25A3, SLC25A4, SLC26A7, SLC39A10, SLC40A1, SLC4A7, SLC7A2, SLC8A3, SLC9A9, SLC9D1, SLMAP, SLN, SMARCA5, SMTNL2, SMYD3, SNF8, SNN, SNRNP25, SOD1, SORBS1, SORBS3, SOX6, SPARC, SPATA4, SPCS3, SPP1, SRSF3, SRXN1, SSB, SSBP2, SSH2, SSR3, ST3GAL3, ST3GAL6, ST7, STAB1, STIM1, STIM2, STIP1, STT3B, STUB1, STX8, SUB1, SUCLG2, SUGCT, SVIL, SYNCRIP, SYNM, SYNPO, SYNPO2, SYPL1, SYPL2, TACC2, TBC1D4, TBC1D5, TBCA, TCAP, TCEA3, TCF12, TCP1, TDRD3, TECRL, TENT5A, TET2, TEX14, THBS4, THOC2, THRB, TIMM8B, TIPARP, TLE4, TM6SF1, TMBIM4, TMED2, TMEM147, TMEM38B, TMOD1, TMSB10, TMSB4X, TNNC2, TNNI1, TNNI2, TNNT3, TNRC6A, TNRC6B, TOMM20, TP63, TPM2, TRAF3IP2, TRDN, TRIB1, TRIM63, TRMT10B, TRPS1, TSC22D1, TSC22D2, TSPAN3, TTC1, TTC28, TTN, TUBA1C, TUBA4A, TUBA8, TUBB4B, TUT4, TWF2, UACA, UBAC2, UBB, UBC, UBE2D1, UBE2D3, UBE2E2, UBE2G1, UBE2K, UBE4B, UBL3, UBL5, UBQLN1, UBR3, UBXN1, UBXN4, UCHL3, UGCG, UGP2, UQCR11, UQCRC2, UQCRH, USP13, USP25, USP28, USP7, UTRN, VAPA, VAPB, VCP, VDAC1, VDAC2, VDAC3, VGLL2, VIM, VMA21, VPS13B, VTI1B, VWA8, WDR26, WDR43, WWOX, WWP1, XDH, XIRP1, YBX3, YTHDF3, YWHAG, ZBTB16, ZC3H10, ZEB2, ZFHX4, ZFP36L2, ZMIZ1, ZMYND8, ZNF106, ZNF326, ZNF532, ZNF609, ZNF644, ZNF704, ZNRF1, ZRANB1, ZYG11B

Column: 12915_2025_2495_MOESM1_ESM.xlsx-Table_S16-Table_S16_790_differentially_expressed_genes_DEGs_in_fibroblasts_between_pygmy_sperm_whale_and_cattle
Genes (755): A2M, AASS, ABCA6, ABCA9, ABCC4, ABHD2, ABHD5, ABI1, ABTB1, ACBD6, ACKR2, ACSS3, ACTC1, ACTG1, ACTN2, ACTR3, ADAM12, ADAM19, ADAM2, ADAMTS1, ADAMTS5, ADIRF, ADK, AFDN, AFF1, AFF3, AFF4, AFG1L, AGO3, AHNAK, AKAP12, AKAP7, AKAP9, AKT3, ALG13, ALMS1, AMD1, AMY2B, ANGPTL1, ANKH, ANKRD10, ANKRD44, ANKRD6, ANO10, ANO6, ANOS1, ANTXR2, ANXA5, AOX1, AP3B1, APLF, ARAP2, ARHGAP12, ARHGAP17, ARHGAP22, ARHGAP5, ARHGAP6, ARHGEF11, ARHGEF3, ARHGEF9, ARIH1, ARL15, ARMC12, ASCC1, ASCC3, ASPN, ATL2, ATOSA, ATP10D, ATP11B, ATP1B1, ATP5ME, ATP9A, ATR, ATRN, AUH, AXL, B3GALNT1, B3GALNT2, BABAM2, BCAS3, BCKDHB, BCL2L13, BGN, BICD1, BIRC6, BLTP1, BLTP3B, BMPER, BMPR2, BRD10, BTBD9, CA10, CACNA1C, CACNA2D1, CACNB2, CADM1, CADPS2, CALCRL, CAMKMT, CASK, CASP10, CBLB, CCDC122, CCDC171, CCDC66, CCDC73, CCN1, CCSER1, CD109, CD151, CD36, CD9, CD99, CDC7, CDH2, CDK14, CDKAL1, CEACAM1, CEBPD, CEP112, CEP290, CEP350, CETN3, CFH, CGNL1, CHCHD10, CHD2, CHD7, CILP, CKM, CLASP2, CLIC4, CLIP1, CLK1, CLMP, CLOCK, CLSTN3, CLTC, CLU, CMKLR2, CNTN3, COL4A1, COL4A2, COL6A1, COL6A2, COLEC12, COP1, COPB2, CORO1C, COX4I1, CPED1, CPLANE1, CPNE8, CRACD, CREB3L2, CREBBP, CREG1, CRIP2, CRISPLD2, CRY2, CST3, CTBP2, CTNNA1, CTNNA3, CUL3, CWF19L2, CYP1B1, CYTH3, DACH1, DCBLD2, DCLK1, DCP1B, DDC, DDX10, DDX3X, DEPTOR, DHRSX, DHX36, DIAPH1, DIAPH2, DIAPH3, DLD, DLG1, DNA2, DNAH6, DNAI7, DOCK10, DOCK4, DOCK7, DPT, DPY19L3, DRAM1, DST, DSTN, DUSP1, DYNC2H1, DYRK1A, ECM2, ECPAS, EDA, EEA1, EGFLAM, EGR1, EHBP1, EHMT1, EIF1, EIF4A2, EIF4G3, EIF5, EIF5B, ELL2, ELMO1, ELMOD1, ELP4, ENPP1, ENPP6, EPB41L4A, EPHA5, EPRS1, ERC1, ERCC6L2, ERO1B, ERRFI1, ESCO1, ESF1, ESYT2, ETV6, EVA1A, EVI5, EXOC1, EXOC2, EXOC4, EXOC6B, EZR, FAM13A, FAM193A, FANCI, FAR2, FBLN1, FBN2, FBXL20, FBXL7, FBXW11, FCHO2, FGF2, FHL2, FILIP1L, FMNL2, FN1, FNDC3A, FNIP2, FNTB, FOS, FOSL2, FOXN3, FRMD3, FRY, FRYL, FXR1, GALC, GALK1, GALNT1, GATA4, GATAD2B, GBE1, GCC2, GFPT2, GFRA1, GHR, GJC1, GLCCI1, GLS, GNA14, GNAI1, GNAQ, GNB1, GOLGA4, GOLGB1, GOLPH3, GOPC, GPBP1L1, GPCPD1, GPM6B, GPX3, GRB10, GSK3B, GUCY1A1, GULP1, HACD4, HADHB, HAPSTR1, HERC2, HIBADH, HIP1, HIPK2, HIPK3, HIVEP2, HK2, HLCS, HMCN1, HMGCR, HNRNPA2B1, HNRNPD, HNRNPDL, HNRNPK, HNRNPM, HNRNPU, HPCAL1, HSD17B12, HSP90AA1, HSPA8, HSPBAP1, HSPG2, HSPH1, HUS1, IGF1, IGFBP6, IGFBP7, IL1R1, IL4R, IL6ST, IMMP2L, INTS6, IQGAP1, IRS1, ITGB1, ITSN1, JAK1, JUNB, JUND, KANSL1L, KCNC2, KCNIP4, KCNT2, KHDRBS3, KIAA1328, KIF13B, KIF1B, KLF2, KLF8, KLF9, KMT2A, KMT2C, KTN1, LAMB1, LANCL2, LARGE1, LARS1, LCLAT1, LCOR, LDB3, LGR4, LIMCH1, LIMS1, LNX2, LONRF1, LPP, LRCH1, LRFN5, LRMDA, LRP1, LRRK1, LRRK2, LSM14A, LUC7L, LVRN, MAOA, MAP10, MAP1B, MAP3K5, MAP4, MAP4K4, MAPKAPK2, MARCHF3, MARK3, MAST4, MB, MBNL2, MCU, MCUB, MECOM, MEIS2, MEMO1, METTL25, MFAP5, MFF, MIB1, MICOS10, MLIP, MLLT10, MNAT1, MOB3B, MORF4L1, MRTFA, MT3, MTCH2, MTR, MTREX, MTUS2, MYBPC3, MYCBP2, MYH7, MYH7B, MYL3, MYO1D, MYO9A, NAALADL2, NALF1, NAMPT, NAP1L1, NAV1, NAV2, NAV3, NBAS, NBEAL1, NCK1, NCOA1, NCOA6, NCOR1, NEBL, NECTIN3, NEDD4, NEGR1, NEK7, NEXN, NF1, NFAT5, NLK, NNT, NOD1, NOTCH2, NOVA1, NOX4, NPM1, NR3C2, NR4A1, NRG3, NRK, NSD1, NT5E, NTRK3, NUDT4, NUDT9, NUP153, NUP58, NUP98, OGN, OPHN1, ORC4, OSBPL8, OXR1, P4HA2, PABPC4, PABPN1, PALM2AKAP2, PAPOLA, PAPPA, PARD3B, PARVA, PBX1, PCBD1, PCCA, PCDH7, PCDHGC3, PCF11, PCGF3, PCNX2, PCSK5, PDCD6IP, PDE1A, PDE1C, PDE3A, PDK4, PDZRN4, PHF14, PHF21A, PHIP, PHLDB2, PI3, PICALM, PITPNC1, PJA2, PKD2, PLAAT3, PLAGL1, PLCB1, PLD1, PLEKHA5, PLEKHM3, PLIN2, PLN, PNP, PPFIBP1, PPM1B, PPM1L, PPP2R2A, PPP3CC, PPP4R3B, PRDM2, PRICKLE1, PRIM2, PRKD1, PRKDC, PRKG1, PRKN, PRKX, PRNP, PRP4K, PRRC2C, PRUNE2, PSD3, PSMD14, PSMF1, PSPC1, PTK2, PTN, PTP4A2, PTPDC1, PTPN13, PTPN9, PTPRG, PTPRK, PTPRM, PTPRZ1, PXDN, RAB3GAP1, RAB3GAP2, RABGAP1L, RAD23B, RALGAPA2, RANBP9, RAPH1, RARRES1, RASA3, RASAL2, RASSF8, RBM12, RBM20, RBM33, RBMS3, RBMX, RBP1, RBX1, RDX, REG4, RESF1, RHOB, RHOJ, RIF1, RIPK1, RNASE1, RNF145, RNF152, RNF169, RNF19A, ROR1, ROR2, RORA, RPL10, RPL12, RPL14, RPL17, RPL19, RPL23A, RPL27A, RPL29, RPL31, RPL32, RPL34, RPL35, RPL36, RPL37A, RPL39, RPL7A, RPL9, RPLP0, RPS11, RPS12, RPS15, RPS17, RPS21, RPS24, RPS25, RPS26, RPS27, RPS27A, RPS29, RPS3A, RPS6KC1, RPS7, RRBP1, RSU1, RTN4, RUNX1T1, RYR2, SAMHD1, SASH1, SCAF11, SCAPER, SCARA3, SCARA5, SCARB2, SCEL, SDC4, SDHAF4, SDK1, SELENOP, SELENOW, SEPTIN2, SEPTIN7, SERBP1, SERPINE2, SESN1, SETD2, SETX, SGMS1, SHCBP1L, SHISA6, SIL1, SIMC1, SIPA1L3, SKIL, SLC22A15, SLC25A36, SLC25A4, SLC29A1, SLC39A10, SLC8A1, SLCO3A1, SLIT2, SLK, SMARCA5, SNTB2, SORBS2, SOS2, SOX5, SPECC1L, SPIDR, SPIRE1, SPRY1, SPSB4, SRPK2, SRSF3, SSBP3, SSH2, ST8SIA1, STAG1, STAM2, STARD13, STAT3, STXBP5, SUGCT, SUPT3H, SWT1, SYNE1, SYNE2, SYNPO2, TACC1, TAF1, TAGLN, TBCA, TBCK, TBL1X, TCERG1, TCF12, TCN1, TDRD3, TEAD1, TEKT1, TES, TEX26, TGFBI, TGFBR2, THADA, THBS1, THRB, TIMP1, TJP1, TLK1, TM4SF1, TM9SF2, TMEM117, TMEM123, TMSB10, TMSB4X, TMTC1, TMTC2, TMTC4, TNNC1, TNNI3, TNRC6A, TNRC6B, TNS1, TOB2, TOP1, TOPBP1, TPM1, TPM2, TPM3, TPR, TRAPPC9, TRIO, TRIP12, TRPM6, TRPM7, TRRAP, TTC21B, TTC28, TTN, UBA5, UBE2E2, UBE2G1, UBE2W, UBR1, UBR2, UBR3, UCK2, UGGT1, UGGT2, UGP2, ULK2, UNC79, UQCR11, USP13, USP24, USP54, USP9X, UST, VCAN, VCL, VIPR2, VMP1, VPS13B, VWF, WDFY3, WSB1, WWC3, WWOX, XDH, XPO6, XRCC5, YAP1, YBX3, YEATS2, YPEL2, ZC2HC1A, ZCCHC9, ZCWPW2, ZDHHC17, ZFX, ZNF385D, ZNF407, ZNF609, ZSWIM6

Column: 12915_2025_2495_MOESM1_ESM.xlsx-Table_S17-Table_S17_597_differentially_expressed_genes_DEGs_in_type_I_endothelial_cells_between_pygmy_sperm_whale_and_cattle
Genes (557): AAK1, ABCB1, ABCC4, ABTB1, ACBD6, ACTC1, ACTG1, ACTN2, ACTR3, ADAM2, ADAMTS1, ADAMTS5, ADAMTS9, ADGRL2, ADIPOR2, ADIRF, ADK, AFF1, AFF3, AFG1L, AHNAK, AKAP13, AKAP9, AKT3, ANKRD33B, ANKRD6, ANO6, ANXA3, ANXA6, AP3B1, AQP1, ARHGAP17, ARHGAP6, ARHGEF3, ARHGEF9, ARIH1, ARL15, ASAP2, ASCC1, ATM, ATOSA, ATP10D, ATP11A, ATP11B, ATP5ME, ATR, ATXN1, BABAM2, BACE2, BAG3, BCAM, BCAS3, BCL2L1, BCL2L13, BIRC6, BLTP1, BRD10, BTBD9, BTNL9, CA8, CACNA2D1, CACNB2, CALCRL, CAPNS1, CASP10, CAVIN1, CBLB, CC2D2B, CCDC150, CCDC85A, CCL14, CCNY, CD109, CD151, CD36, CD46, CD47, CD82, CD9, CD99, CDC42, CDH2, CDK14, CDK17, CDK6, CDYL, CEACAM1, CELF2, CEMIP2, CFAP161, CHCHD10, CHD2, CHST11, CHSY3, CKM, CLDN5, CLEC3B, CLIC4, CLK1, CLU, CMSS1, CMTM8, COBL, COBLL1, COL4A1, COL4A2, COLGALT2, COP1, COX4I1, CPEB4, CPLANE1, CRIP2, CRY2, CSNK1G3, CTBP2, CTDSP2, CTNNA1, CTNNA3, CTTNBP2NL, CXCL12, CYFIP1, CYYR1, DAAM1, DACH1, DCHS2, DDC, DDX10, DDX3X, DDX60, DHRSX, DHX36, DIAPH2, DIAPH3, DIPK2B, DLG1, DPY19L3, DST, DSTN, DUSP1, DYNC2H1, DYRK1A, ECPAS, EEA1, EEF1A1, EGFR, EGR1, EHD2, EIF1, EIF4A2, EIF4G3, ELF2, ELK4, ELOVL7, EPB41L4A, ERBIN, ESCO1, ETV6, EVI5, EXOC4, EXT1, F8, FAM193A, FANCI, FAR2, FAXDC2, FBXL20, FBXL7, FBXW11, FCHSD2, FHL2, FILIP1L, FKBP5, FLI1, FMNL2, FNIP2, FOS, FOXN3, FRAS1, FRMD4A, FRMD4B, FRY, GALK1, GALNT10, GALNT18, GAS6, GATA6, GBGT1, GCNT1, GGTA1, GHR, GLRB, GMDS, GNAI1, GNAO1, GNB1, GOLGA4, GPCPD1, GPHN, GRB10, GREB1L, GSE1, GSK3B, GULP1, GYPC, H3-3B, HAPSTR1, HDAC7, HDAC9, HECW2, HEG1, HERC2, HIBADH, HIF1A, HIP1, HIVEP2, HLA-DPB1, HMGB1, HNRNPD, HNRNPDL, HNRNPK, HSP90AA1, HSP90AB1, HSP90B1, HSPA5, HSPA8, HSPD1, HSPG2, HSPH1, HTR1B, IDO1, IGFBP3, IGFBP6, IMMP2L, INTS6L, IPO11, IQGAP1, ITGA1, ITGA9, ITPKB, ITPR1, JAM2, JAM3, JUNB, JUND, KAT6B, KCNIP4, KIAA1217, KIF1B, KLF2, KLF7, KLF8, KMT2C, KRAS, KTN1, LAMA2, LAMB1, LARGE1, LDB3, LGALS9, LHFPL3, LIFR, LIMS1, LIMS2, LPP, LRBA, LRRC3B, LRRC8C, LRRC8D, LRRFIP1, LRRK2, LUC7L, LUZP1, LY6E, MAGI1, MAP4, MAP4K4, MARK3, MAST4, MB, MCC, MECOM, MEF2C, MFF, MLLT10, MMRN2, MNAT1, MORF4L1, MSN, MSRB3, MTREX, MYBPC3, MYCBP2, MYH10, MYH7, MYH7B, MYH9, MYL3, MYO10, MYO1E, MYRIP, N4BP1, NAALADL2, NAV1, NAV2, NBEA, NBEAL1, NCALD, NCK1, NCOA6, NCOR1, NECTIN3, NEDD9, NEK7, NF1, NFAT5, NHSL2, NLGN4X, NLK, NOCT, NOD1, NOSTRIN, NOVA1, NR3C1, NR3C2, NR6A1, NSD1, OGT, OPCML, OPHN1, OSBPL10, OSMR, OXR1, PABPN1, PALM, PALM2AKAP2, PALS1, PAM, PAPOLA, PARD3B, PBX1, PCCA, PCDH17, PCDH19, PCDH7, PCDHGC3, PCNX2, PDE3A, PDIA6, PDK4, PDZD2, PDZRN4, PECAM1, PFN1, PHF14, PHF21A, PHLDB2, PICALM, PITPNC1, PKD2, PLAAT3, PLCB1, PLEC, PLN, PLPP1, PLXDC2, PNP, PPIA, PPM1H, PPM1L, PPP1R9A, PPP2R2A, PPP2R2D, PPP3CC, PPP4R3B, PRIM2, PRKCH, PRKDC, PRKG1, PRKN, PSD3, PSPC1, PTGES3, PTK2B, PTMA, PTPRG, PTPRM, RAB2A, RAB3GAP1, RABGAP1L, RAD51B, RAI14, RALB, RAPGEF1, RAPGEF5, RARB, RASGRF2, RASIP1, RBM20, RBMS3, RCSD1, RDH10, RGS6, RHOB, RIF1, RIPK1, RNF145, RNF150, RORA, RPL12, RPL17, RPL19, RPL27A, RPL31, RPL32, RPL36, RPL39, RPL7A, RPL9, RPS15, RPS17, RPS19, RPS20, RPS21, RPS26, RPS3A, RRBP1, RSU1, RTN4, RUNX1T1, RUSC2, RYR2, SAMD4A, SAMHD1, SASH1, SCARB1, SEC24D, SELENOP, SEMA6D, SEPTIN7, SERF2, SERPINH1, SETBP1, SETD2, SETX, SGMS1, SH2D3C, SH3BGRL3, SH3BP5, SHANK3, SIL1, SIPA1L1, SKAP2, SLC25A4, SLC29A1, SLC2A3, SLC38A2, SLC44A2, SLC8A1, SLCO2A1, SLIT2, SMC5, SMURF1, SMYD3, SNTB2, SNTG2, SORBS2, SORBS3, SPECC1, SPIDR, SPRED2, SPTAN1, SPTLC3, SRPK2, SRSF3, SSBP2, SSH2, SSR3, STAG1, STOX2, SYNE1, SYNE2, TAF1, TAF1D, TAX1BP1, TBCA, TCERG1, TCF12, TCIM, TDRD3, TEAD4, TENT4B, TEX29, TGFBR2, TGFBR3, THRB, THSD7A, TIE1, TIMP3, TJP2, TLK1, TM4SF1, TMEM123, TMEM131L, TMEM163, TMEM178A, TMSB10, TMSB4X, TMTC4, TNFRSF1B, TNIK, TNNC1, TNNI3, TNRC6A, TNRC6B, TPD52, TPM1, TPM2, TPM4, TPST2, TRAPPC9, TRIO, TRIP12, TRPM6, TRPM7, TSC22D2, TSHZ2, TSPAN9, TTC28, TTN, TUSC3, TUT4, UBASH3B, UBE2E2, UBR1, UBR3, USP13, VAV3, VCAN, VMP1, VPS13B, VPS53, WARS1, WASF2, WDFY1, WDR43, WSB1, WWC3, WWOX, XDH, YBX3, YEATS2, YES1, ZCCHC7, ZDHHC14, ZNF407, ZNF609, ZSWIM6

Column: 12915_2025_2495_MOESM1_ESM.xlsx-Table_S18-Table_S18_843_differentially_expressed_genes_DEGs_in_type_II_cardiomyocytes_between_pygmy_sperm_whale_and_cattle
Genes (791): A1CF, ABCG2, ABRA, ABTB1, ABTB2, ACAA2, ACACB, ACADL, ACADM, ACADVL, ACO2, ACTA1, ACTG1, ACTN2, ACTR3, ADAMTS1, ADAMTS12, ADAMTSL1, ADAMTSL5, ADCY5, ADCY9, ADIRF, ADK, ADRA1A, AFG3L2, AGL, AGPAT2, AGRN, AHNAK, AK1, AKAP11, AKT3, ALDOA, ALPK3, AMD1, ANK1, ANK3, ANKRD17, ANO6, ANTXR2, ANXA11, ANXA6, AOPEP, AP1S2, APOB, APOBEC2, APOE, ARGLU1, ARHGAP10, ARHGAP15, ARHGAP17, ARHGAP26, ARHGEF3, ARID1A, ARID1B, ARID5B, ARIH1, ARL15, ASB2, ASH1L, ASS1, ATF4, ATOSA, ATP1A2, ATP5F1B, ATP5F1D, ATP5IF1, ATP5MC1, ATP5MK, ATP5PD, ATP5PO, ATXN1, ATXN2, BABAM2, BACC1, BIRC6, BLOC1S1, BNC2, BRD10, BTBD9, BTG1, BZW2, C3, C9, CACNA1C, CACNA2D1, CACNB2, CADM1, CALD1, CALM1, CAMK2D, CASQ2, CAT, CAVIN2, CBX5, CCDC85A, CCDC9B, CCNG1, CCNI, CCNL1, CCNY, CD151, CD36, CD63, CD74, CDH13, CDH16, CDK6, CDO1, CDV3, CEP170, CFL2, CHCHD10, CHCHD2, CHCHD3, CHCHD6, CHD4, CHD9, CHMP3, CIDEA, CIRBP, CISD1, CKM, CKMT2, CLEC3B, CLGN, CLIC4, CLK1, CLK4, CLYBL, CNTN4, COPS6, CORIN, COX4I1, COX5A, COX5B, COX6A2, COX6C, COX7A1, COX7A2, COX7B, CPEB3, CPS1, CRADD, CRAT, CREG1, CRIP2, CRY2, CSRP3, CST3, CTNNA1, CTNNA3, CTSD, CYP2E1, CYYR1, DACH1, DAZL, DCLK1, DCN, DCUN1D1, DDX17, DDX39B, DDX3X, DDX5, DEK, DHRS7, DIAPH2, DIAPH3, DIP2C, DLC1, DLD, DLG2, DPF3, DPP4, DPYD, DSP, DST, DSTN, DTNA, DUSP1, DUSP26, DYNC1H1, DYNC1I1, DYNC1LI2, DYNLL2, ECI2, ECPAS, EDNRA, EEF1A1, EEF1A2, EEF1D, EEF2, EFNA5, EGR1, EHD4, EID1, EIF3C, EIF3F, EIF3G, EIF3J, EIF3M, EIF4A1, EIF4A2, EIF4EBP2, EIF4G3, EIF5B, ELAVL1, ELOB, EMC10, ENAH, ENO3, ENPP2, EPRS1, EPS8, ERBIN, ERCC2, ERRFI1, ESF1, ETFB, ETV6, EVI5, EXOC4, EYA4, EZR, F5, FABP3, FADS6, FAF1, FAM181B, FAM89A, FAR2, FARS2, FAU, FBP2, FBXL17, FBXL20, FBXL7, FBXO30, FBXO40, FBXW11, FBXW7, FCHSD2, FGB, FGD4, FGL1, FHIT, FHL1, FHL2, FHOD1, FHOD3, FIGN, FKBP3, FKBP4, FLNA, FLNC, FN1, FNDC3B, FOS, FOXN3, FOXP1, FRY, FSTL3, FTH1, FTO, FXR1, FXR2, G3BP1, GAB1, GAB2, GATA4, GATD3, GDI2, GHITM, GLB1, GLO1, GLUL, GNB1, GOLGA4, GOT2, GPATCH8, GPCPD1, GPM6A, GPX3, GRB10, GRK5, GRM8, GSK3B, GSN, GSTK1, GYPC, HADH, HADHA, HADHB, HAPSTR1, HBB, HDAC9, HECTD1, HES1, HIPK2, HIPK3, HK2, HMGB1, HNRNPD, HNRNPDL, HNRNPH1, HNRNPK, HNRNPUL2, HP, HPD, HPSE2, HSDL2, HSP90AA1, HSP90AB1, HSPA4, HSPA4L, HSPA9, HSPB2, HSPB7, HSPD1, IGF1R, IGFBP6, IL13RA2, IL33R, IMMP2L, IMPDH2, IPO5, IRAG1, ISCU, ITIH3, ITPR2, IVNS1ABP, JMJD1C, JUND, KALRN, KANSL1, KARS1, KAT2B, KCMF1, KCNE1, KCNIP4, KCNJ3, KGD4, KIF1B, KIF1C, KIF5B, KLHL24, KMT2C, KTN1, LACTB2, LAMA2, LAMB2, LAPTM4B, LARGE1, LARP7, LCOR, LDB3, LDHA, LENG8, LIMS2, LMCD1, LMOD2, LNPK, LPP, LRPPRC, LRRFIP2, LRRK2, LTBP1, LUC7L, LYNX1, MACROD1, MAF, MAML2, MAP1B, MAP1LC3A, MAP2K2, MAP3K1, MAP4, MAP4K3, MARK3, MB, MCOLN1, MDH1, MECOM, MED13, MED28, MEIS1, MEIS2, MFGE8, MGAT5, MGRN1, MICOS10, MICOS13, MICU1, MIF, MLF1, MLIP, MLLT10, MOB1A, MORF4L1, MRPL12, MRPL51, MRPS12, MRPS25, MRPS6, MSRA, MSRB1, MTCH2, MTSS1, MTUS2, MXRA7, MYBPC3, MYCBP2, MYH6, MYH7, MYH7B, MYH8, MYL6, MYL9, MYOCD, MYOM1, MYOM2, MYOM3, MZT2B, NAALADL2, NACA, NAP1L1, NAV2, NBEAL1, NCOA4, NCOA6, NCOR1, NDUFA11, NDUFA12, NDUFA13, NDUFA2, NDUFA5, NDUFAF8, NDUFB1, NDUFB10, NDUFB11, NDUFB5, NDUFB7, NDUFB8, NDUFB9, NDUFS5, NDUFS8, NDUFV3, NES, NEXN, NFE2L1, NFIA, NLK, NME2, NMRK2, NOP53, NOTCH2, NOVA1, NPAS2, NPAS3, NPM1, NR3C1, NR3C2, NR6A1, NRAP, NSD1, NUCKS1, NUDT4, OBSCN, OGT, ONECUT2, OPHN1, OPTN, OSBPL3, OXR1, P2RX5, PABPC4, PABPN1, PACS1, PALLD, PALM2AKAP2, PAM, PAPOLA, PARD3, PARD3B, PAXX, PCCA, PCDH7, PCP4L1, PDAP1, PDE1A, PDE3A, PDE4D, PDE4DIP, PDE8B, PDK4, PDZD2, PDZRN3, PDZRN4, PEAK1, PEBP4, PERP, PFKFB2, PFN1, PGK1, PGLS, PGM1, PHB1, PHF21A, PHLDB2, PHPT1, PID1, PIP5K1B, PKIG, PLAAT3, PLCL1, PLEC, PLEKHA5, PLIN2, PLN, PLXNA2, PLXNB2, PNISR, PNN, PNP, POLR2L, POSTN, PPARGC1A, PPDPF, PPFIBP1, PPIA, PPM1E, PPM1K, PPP1CA, PPP2R3A, PPP3CC, PRDX1, PRDX2, PRDX3, PRDX6, PRKAB2, PRKACB, PRKG1, PRKN, PRNP, PRODH2, PROX1, PRR16, PRRC2C, PRRX1, PSAP, PSD3, PSMA7, PSMC4, PSMC5, PSMD2, PTGDS, PTGER3, PTMS, PTP4A2, PTP4A3, PTPRF, PTPRK, PTPRM, PUM1, PYGB, PYURF, RAB1A, RAB3GAP2, RABGAP1L, RACK1, RAD23A, RAD50, RAD51B, RANBP2, RAP2C, RAPGEF1, RAPGEF2, RARB, RBFOX1, RBFOX2, RBM20, RBM24, RBM26, RBM39, RBM5, RBM6, RBMS1, RBMS3, RBPMS, REEP5, RESF1, REV3L, RHOB, RHOBTB1, RHOT1, RNF207, ROR1, RORA, RPL10A, RPL12, RPL13, RPL15, RPL17, RPL18A, RPL21, RPL22, RPL23A, RPL26, RPL27, RPL28, RPL3, RPL30, RPL31, RPL34, RPL36, RPL37, RPL38, RPL39, RPL5, RPL6, RPL7, RPL8, RPL9, RPLP0, RPLP2, RPS13, RPS15A, RPS16, RPS17, RPS21, RPS23, RPS25, RPS3, RPS4X, RPS5, RPS6, RPS8, RPS9, RRAD, RTN4, RUNX1T1, SAMD12, SASH1, SAT1, SBF2, SCAF11, SCCPDH, SDK1, SELENOP, SELENOW, SEMA3C, SEMA4G, SEPTIN7, SERBP1, SERINC1, SERPINC1, SET, SETBP1, SETD5, SF3B1, SGCD, SGMS1, SH3BGRL3, SH3KBP1, SH3RF2, SHROOM3, SIK3, SLC16A7, SLC25A12, SLC25A13, SLC25A21, SLC25A3, SLC27A1, SLC27A2, SLC38A1, SLC38A4, SLC40A1, SLC4A4, SLC7A2, SLC8A1, SLCO3A1, SMDT1, SMPX, SMTN, SNRNP70, SOBP, SOD1, SORBS1, SORBS2, SORBS3, SOS1, SOX5, SOX6, SPTAN1, SRPK2, SRRM2, SRSF2, SRSF5, SRSF6, SRSF7, SSBP2, SSH2, SSPN, SSR3, ST3GAL3, STARD10, STOX2, STXBP6, SUCLG1, SUCLG2, SUGCT, SUPT3H, SVEP1, SVIL, SYNM, SYNPO, SYNPO2, SYT7, TACC2, TBC1D1, TBC1D4, TBC1D5, TCAP, TCF7L2, TESC, TEX2, TGM2, THOC2, THRB, THSD4, TLE5, TMEM164, TMEM38A, TMSB10, TMSB4X, TNIK, TNNI3, TNNI3K, TNNT1, TNRC6A, TNRC6B, TOB1, TOMM20, TOMM70, TOX, TPM2, TPM3, TPR, TRA2A, TRA2B, TRAPPC2L, TRDN, TRIM63, TRPM7, TTC28, TTN, UBB, UBC, UBE2D1, UBE2E2, UBE2G1, UBL5, UBR3, UBR5, UGP2, UQCR11, UQCRQ, USP13, USP28, UVRAG, VAV3, VCP, VDAC1, VDAC2, VDAC3, VPS13B, VTI1B, VTN, VWF, WNK1, WWOX, XDH, XIRP1, XIRP2, YBX3, ZC3H10, ZCCHC7, ZFC3H1, ZFP36L1, ZFPM2, ZNF609
